Paper: PMC12748423
Gene lists read by software from the paper's tables and supplementary files (Rummagene). Names were converted to human gene symbols, whatever the organism studied; row order is not kept.

Column: 12672_2025_4143_MOESM10_ESM.xlsx-Supplementary_Table_1-GABRB3
Genes (1075): ABAT, ABCA1, ABCB4, ABCB6, ABCC3, ABHD12, ABHD5, ABL1, ABO, ACACA, ACER1, ACER2, ACKR3, ACMSD, ACOT1, ACOT13, ACOT2, ACOT9, ACOX1, ACOX3, ACP3, ACSF3, ACSL3, ACSS2, ACTR3, ADAMTS1, ADAMTS13, ADAMTS4, ADAMTS5, ADCY3, ADCY4, ADH1A, ADH5, ADI1, ADPRS, ADRA1A, ADRB1, ADRB2, ADRB3, AFG2A, AGPAT1, AGPAT2, AGT, AHCYL1, AHSG, AK4, AKAP12, AKR1C2, AKR1C3, AKR1C4, AKT2, AKT3, ALDH1A1, ALDH1A3, ALDH3A1, ALDH3A2, ALDH5A1, ALDOA, ALK, ALKBH1, ALKBH2, ALKBH3, AMPD3, ANGPTL3, ANKRD28, ANP32A, ANPEP, AOC3, AP2A1, APEH, APOA1, APOBEC3B, AR, ARAF, ARFGEF2, ARPC1B, ARPC2, ARPC5, ARSA, ARSG, ASF1A, ASIC3, ATG4A, ATIC, ATM, ATP1A1, ATP2A3, ATP6AP1, ATP6V1A, ATXN3, ATXN3L, AURKA, AURKAIP1, AURKB, AURKC, AWAT1, B3GALT5, B3GNT2, B3GNT3, B3GNT6, B4GALT1, BAG3, BCKDK, BCL2A1, BCL2L1, BCL3, BCL6, BCL7A, BCL7B, BDH2, BIN3, BIRC2, BIRC3, BLM, BMPR1A, BRCC3, BRD2, BRD3, BRD4, BRPF3, BRS3, BRSK2, BRWD3, BTN3A1, C1GALT1, CA1, CA11, CA12, CA13, CA14, CA2, CA3, CA4, CA5A, CA5B, CA6, CA7, CA9, CACNA1B, CACNA1C, CACNA1H, CACNA1S, CACNA2D1, CACNB3, CALCR, CALCRL, CALML3, CASP3, CASP4, CASP5, CASP7, CASP8, CASP9, CBFB, CBR3, CBX3, CBX8, CCKAR, CCKBR, CCL22, CCL5, CCL7, CCNA2, CCNE1, CCNE2, CCNH, CCR3, CCR6, CCR7, CD2, CD209, CD276, CD33, CD4, CD58, CD63, CD69, CDC14A, CDC25C, CDC42BPA, CDH3, CDK1, CDK18, CDK2, CDK3, CDKL3, CDKN2A, CERT1, CHCHD3, CHM, CHN2, CHRNA1, CHRNA3, CHRNB1, CHRNB2, CHRNB4, CHST4, CHUK, CIAO2A, CIAO2B, CISD1, CISD2, CKS1B, CLCN3, CLEC4M, CLEC6A, CLEC7A, CLK3, CLTA, CNOT3, CNOT6, CNOT6L, COASY, COG3, COL1A2, COQ8A, CORO1A, CPA3, CPB2, CRBN, CRYAA, CRYGC, CSF2RA, CSNK1G3, CSNK2B, CST3, CTDSP1, CTNNB1, CTRB1, CTRC, CTSA, CUL1, CXCL12, CXCL8, CXCR1, CXCR2, CXCR3, CXCR4, CYB5A, CYB5R3, CYP1A1, CYP1A2, CYP24A1, CYP27A1, CYP27B1, CYP3A4, CYP4F11, CYP8B1, CYTH3, DAP3, DAPK3, DBF4, DCLK3, DCLRE1A, DCTPP1, DCUN1D3, DDB1, DDIT3, DDR1, DDR2, DDX3X, DGAT2L6, DHCR24, DHRS9, DIO1, DIO3, DLL3, DNAJA1, DNAJA2, DNASE1L3, DNMT3A, DNMT3B, DPP3, DRD2, DRD3, DUSP23, DUSP3, DUSP6, DVL3, DYRK3, E2F1, EBP, EDAR, EDNRA, EDNRB, EEF1A1, EEF1A2, EGLN2, EGLN3, EGR1, EHMT1, EHMT2, EIF2AK3, EIF3F, EIF3I, EIF4A3, ELAVL3, ELK3, ELOVL1, ELOVL2, ELOVL3, ELOVL4, ELOVL5, ELOVL6, ELOVL7, ENPEP, ENPP3, ENTPD3, EPHA1, EPHA2, EPHA3, EPHA4, EPHA5, EPHA6, EPHA7, EPHA8, EPHB2, EPHB3, EPOR, ERAP1, ERBB2, ERBB3, ERCC2, ERCC3, ESR1, ESR2, ESRRA, ESRRB, ESRRG, EYA3, F13A1, F2, F2RL2, F2RL3, FABP3, FABP4, FADS1, FAM120A, FASN, FCGR2A, FCGR3A, FER, FFAR3, FFAR4, FGA, FGD1, FGFR3, FKBP3, FLNA, FLNB, FLT1, FLT3, FLT4, FMO1, FMO3, FMO5, FN3KRP, FOSB, FOXM1, FOXO1, FPR3, FUT3, FUT4, FUT5, FUT6, FUT7, FUT9, GABARAP, GABARAPL1, GABARAPL2, GABRA1, GABRA2, GABRA3, GABRA4, GABRA5, GABRA6, GABRB1, GABRB2, GABRD, GABRG2, GABRR1, GABRR2, GALNT3, GALR3, GAPDH, GART, GATD3, GBA3, GGT7, GK, GLA, GLRA3, GNAI3, GOT1, GOT2, GPAM, GPAT3, GPAT4, GPC3, GPD2, GPR162, GPR173, GPR3, GPRC5A, GPRC5B, GPRC5C, GPRC6A, GRIA1, GRIA2, GRIA3, GRIA4, GRIK1, GRIK3, GRIN1, GRIN2B, GRIN2C, GRK3, GRM3, GSK3A, GSK3B, GSTA3, GSTM3, GUCY1B1, GYPA, GZMA, GZMK, H4C1, HAAO, HADHA, HADHB, HAVCR2, HCAR3, HCN3, HDAC1, HDAC3, HEXA, HEXB, HEXIM1, HGF, HIBADH, HIBCH, HIPK3, HK1, HK3, HLA-A, HLA-DRB3, HM13, HMGCR, HNF4A, HNF4G, HNRNPH2, HNRNPU, HPCAL1, HSD11B2, HSD17B10, HSD17B12, HSD17B13, HSD17B3, HSD17B4, HSD17B7, HSD3B1, HSD3B2, HSP90AA1, HSP90AB1, HSPA14, HSPA1A, HSPA1L, HSPA2, HSPA4L, HSPA5, HSPA6, HSPA8, HSPA9, HTR1F, HTR3A, HTRA1, ICAM3, IFNA6, IGF2, IGFBP3, IGSF11, IKBKB, IKBKG, IKZF3, IL12B, IL17RA, IL18RAP, IL1R1, IL1RAP, IL31RA, IL36R, IL3RA, ILF3, INHBA, INPP5A, INS, IP6K3, IPO5, IRAK3, IRAK4, IRF3, ITGA1, ITGA3, ITGAL, ITGAM, ITGB1, ITGB2, ITGB3, ITPK1, ITPKA, ITPKB, ITPR2, ITPR3, JAK1, JAK2, JAK3, KAT6A, KCNA1, KCNA10, KCNA2, KCNA3, KCNA4, KCNA5, KCNA6, KCNA7, KCND2, KCND3, KCNH1, KCNH2, KCNH3, KCNH6, KCNIP2, KCNJ3, KCNJ4, KCNJ6, KCNK3, KCNK9, KCNN1, KCNN3, KCNQ1, KCNQ2, KCNQ3, KDM1A, KDM6B, KIF4A, KIR2DL1, KIR2DL3, KLK3, KLRC1, KLRK1, KMO, KMT2C, KPNA3, KYAT3, L3MBTL1, L3MBTL3, L3MBTL4, LAG3, LAMA1, LAMTOR3, LAP3, LCK, LCLAT1, LDHA, LGALS3, LIG3, LILRA4, LIN28A, LIN28B, LIPA, LMNA, LMTK3, LOXL3, LPAR3, LPCAT1, LTA, LTA4H, LTB, LTBR, LTF, MAGEA3, MAGI1, MAGI3, MAN2B1, MANBA, MAOA, MAP1LC3A, MAP1LC3B, MAP1LC3C, MAP2K3, MAP2K6, MAP3K11, MAP3K15, MAP3K3, MAP4K3, MAPK10, MAPK12, MAPK13, MAPK3, MAPK6, MAPK8, MAPKAPK3, MAPT, MARK3, MASP1, MASP2, MAST3, MC3R, MC4R, MC5R, MCL1, MCOLN3, MDM2, ME3, MED23, MEP1A, MEP1B, MEST, METTL3, MGAT5, MGST3, MLLT3, MMP11, MMP13, MMP14, MMP16, MMP2, MMP3, MOCS3, MOGAT3, MOGS, MPG, MPHOSPH8, MRE11, MRGPRX1, MS4A1, MSR1, MT-ND6, MUC1, MYH7, MYH9, MYLK3, MYOF, NAA10, NCOA3, NCOR2, NCS1, NDUFS2, NEK1, NEK10, NEK11, NEK2, NEK3, NEK4, NEK5, NEK6, NEK7, NEK8, NEK9, NEU3, NFKB2, NHERF2, NLRP3, NMBR, NME1, NMUR1, NOS1, NOS2, NOS3, NOTCH1, NOTCH3, NOX3, NPPA, NPR1, NPR2, NPR3, NR1H3, NR1I3, NR2E3, NR2F1, NR2F2, NR3C1, NR3C2, NR4A1, NR4A2, NR4A3, NR5A1, NR5A2, NR6A1, NSD3, NT5C, NT5M, NTRK1, NTRK2, NTRK3, NUDT1, NUDT10, NUDT11, NUDT3, OGFOD1, OLR1, OPN3, OPRL1, ORAI1, ORAI3, OTUD3, OTUD5, OXR1, OXSR1, P2RX1, P2RX2, P2RX3, PABPC1, PABPC4, PADI3, PAK3, PAN3, PANK3, PAPSS2, PARN, PARP1, PARP15, PARP3, PBK, PCBP3, PCYT1A, PDE10A, PDE11A, PDE1A, PDE1B, PDE1C, PDE2A, PDE3A, PDE3B, PDE4A, PDE4B, PDE4C, PDE4D, PDE5A, PDE6A, PDE6B, PDE6C, PDE6D, PDE6H, PDE7A, PDE7B, PDE8A, PDE8B, PDE9A, PDGFA, PDGFRA, PDGFRB, PDK2, PDK3, PDPK1, PDYN, PEF1, PEX2, PF4, PFKFB3, PFKM, PGA5, PGR, PHF19, PHGDH, PHPT1, PIK3C2A, PIK3C2B, PIK3C2G, PIK3C3, PIK3CA, PIK3CB, PIK3CD, PIK3CG, PIK3R1, PIK3R2, PIK3R4, PIKFYVE, PIM1, PIM3, PKM, PKN3, PLA2G15, PLA2G2A, PLA2G2C, PLA2G3, PLAA, PLAAT2, PLAAT3, PLAAT4, PLAAT5, PLAT, PLAU, PLCB3, PLD3, PLD4, PLEKHA1, PLEKHA7, PLG, PLIN3, PLIN5, PLK3, PLOD3, PMP22, PNKP, POFUT3, POLA1, POLD1, POLE3, POLG, POLH, POLR1A, POLR2A, POLR3A, PON1, PON2, PON3, POU3F2, POU3F3, POU5F1, PPARG, PPIA, PPP3CA, PPP3CB, PPP3R1, PPP6R3, PRDM2, PRDX1, PRDX3, PRKAA2, PRKAB1, PRKAB2, PRKCA, PRKD3, PRMT3, PRSS1, PRSS3, PRTN3, PSAP, PSD, PSMB2, PSMB3, PSMB4, PSMD1, PSME3, PSMG1, PSMG3, PTEN, PTGES3, PTP4A3, PTPN3, RABL3, RAC2, RAC3, RAD51, RAF1, RALA, RAPGEF3, RARG, RASGRP3, RBBP9, RBM3, RECQL, RELA, RGMA, RHOA, RIOK3, RIPK3, RIPK4, RNASE1, RORA, RORC, RPA1, RPS6KA2, RPS6KA3, RPSA, RSPO3, RUNX1, RXFP3, RXFP4, RXRA, RXRB, RXRG, RYR3, S1PR2, S1PR3, S1PR5, SBK3, SCN10A, SCN1A, SCN3A, SCP2, SDHB, SEC16A, SEC23A, SELL, SELP, SELPLG, SENP3, SEPTIN9, SERPINH1, SET, SF3A3, SF3B3, SFN, SGK3, SHARPIN, SHC1, SIGLEC15, SIK3, SIRT3, SKP2, SLC12A3, SLC13A3, SLC16A1, SLC16A3, SLC16A7, SLC16A8, SLC17A2, SLC18A3, SLC1A1, SLC1A3, SLC1A4, SLC22A3, SLC22A8, SLC23A1, SLC25A3, SLC25A6, SLC26A3, SLC27A2, SLC27A5, SLC28A3, SLC2A3, SLC33A1, SLC34A1, SLC34A3, SLC43A1, SLC4A7, SLC5A7, SLC6A11, SLC6A15, SLC6A3, SLC6A4, SLC7A3, SLC9A3, SLCO1A2, SLCO3A1, SMAD3, SMARCA2, SMARCA4, SMPD3, SMYD3, SNCA, SNRNP200, SNX3, SORT1, SPIN3, SPPL2A, SPRR3, SRD5A1, SRD5A2, SRPK3, SSTR3, SSTR5, SSU72, ST3GAL1, ST3GAL3, STARD3, STAT1, STAT3, STK24, STK25, STK3, STK32C, STK4, SUCLA2, SUMO1, SUMO2, SUPV3L1, SUV39H1, SUV39H2, TAAR9, TAB3, TAC3, TACC3, TACR2, TACR3, TAF1A, TAF3, TAOK3, TAP1, TAS1R2, TAS1R3, TAS2R13, TAS2R3, TBXAS1, TDRD3, TEAD3, TEAD4, TENT4A, TENT4B, TET1, TGFB1, TGFB3, TGFBR1, TGM3, TGM6, TH, THRA, THRAP3, THRB, TIGIT, TIMP3, TLR3, TLR5, TM7SF2, TMTC3, TNF, TNFAIP3, TNFRSF13C, TNFSF13, TNS3, TP53, TPM3, TPSD1, TRPA1, TRPC3, TRPC6, TRPM3, TRPV3, TRPV5, TSSK3, TUBA1A, TUBA3C, TUBB3, TUBB4B, TXNRD1, TXNRD3, TYMS, UBA3, UBA52, UBE2D3, UGT1A3, UGT1A4, UGT2B15, ULK3, USP13, USP17L2, USP3, VDAC3, VEGFA, VHL, VIPR2, VPS35, VRK3, WASF3, WDR5, WNK3, WNT3, WRN, XIAP, XPA, YAP1, YBX1, YBX3, YIF1A, YTHDF3, YWHAB, YWHAE, YWHAG, YWHAH, YWHAQ, YWHAZ, ZBTB48, ZMYND8

Column: 12672_2025_4143_MOESM10_ESM.xlsx-Supplementary_Table_2-SERPINA1
Genes (151): ABL1, ABO, ADAM17, ADH1C, ADH5, ADK, AKR1B1, AKR1C1, AKR1C2, AKR1C3, AKT2, ALB, ANXA5, APOA2, AR, BACE1, BCHE, BCL2L1, BLVRB, BMP2, CA2, CASP1, CASP3, CASP7, CCNA2, CDK2, CHEK1, CRABP2, CTNNA1, CTSK, CYP2C8, CYP2C9, DCK, DHODH, DPEP1, DPP4, DUSP6, EGFR, EPHB4, ERBB4, ESR1, ESR2, ESRRG, F10, F2, FABP3, FABP6, FABP7, FECH, FGFR1, FKBP1A, FNTA, GC, GRB2, GSK3B, GSTA1, GSTP1, GSTT2B, HCK, HDAC8, HMGCR, HMOX1, HNF4G, HNMT, HSD11B1, HSD17B1, HSP90AA1, HSP90AB1, IGF1, IL2, INSR, ITGAL, ITK, JAK2, JAK3, KDR, KIF11, KIT, LCK, MAOA, MAOB, MAP2K1, MAPK1, MAPK10, MAPK14, MAPK8, MAPKAPK2, MDM2, MET, MMP12, MMP13, MMP2, MMP3, MTAP, NQO1, NR1H2, NR1H3, NR1H4, NR1I2, NR1I3, NR3C1, NR3C2, PCTP, PDE4B, PDE4D, PDK2, PDPK1, PGF, PGR, PIK3R1, PIM1, PLA2G2A, PNMT, PPARA, PPARD, PPARG, PPP1CC, PPP5C, PRKACA, PRKCQ, PROCR, PTPN1, PTPN11, RARA, RARB, RARG, RBP4, REN, RORA, RXRA, RXRB, S100A9, SEC14L2, SHBG, SRC, STS, SULT1E1, SULT2A1, SULT2B1, SYK, TEK, TGFBR1, TGM3, THRA, THRB, TRAPPC3, TTPA, TTR, VDR, WAS, ZAP70

Column: 12672_2025_4143_MOESM10_ESM.xlsx-Supplementary_Table_3-HPRT1
Genes (124): ACHE, ADORA3, ADRA1A, ADRA2A, ADRA2B, ADRA2C, ADRB3, AHR, ALOX12, ALOX15, ALOX5, ANPEP, AR, BCHE, CA12, CA2, CA3, CA4, CA9, CCNB1, CCNB2, CCNB3, CDC25A, CDK1, CES1, CES2, CHRM1, CHRM2, CHRM3, CHRNA4, CHRNA7, CHRNB2, CNR1, CNR2, CXCL8, CXCR3, CYP19A1, CYP1A2, CYP26A1, CYP26B1, CYP2A6, DRD2, DUSP3, ESR1, ESR2, FAAH, FADS1, FYN, GABBR1, GABBR2, GABRA1, GABRB2, GABRG2, HDAC1, HDAC2, HDAC4, HDAC8, HRH1, HSD11B1, HSD11B2, HTR1D, HTR2A, HTR2B, HTR2C, HTR6, IDO1, IGF1R, KCNA3, KCNH2, KDM1A, KIF11, KLK1, LTB4R, MAOA, METAP2, MGLL, NQO2, NR1H2, NR1H3, NR3C1, OPRM1, P2RX7, PABPC1, PDE7A, PGR, PIN1, PLAU, PLG, POLB, PPARA, PTGFR, PTGS1, PTGS2, PTPN22, RAPGEF4, RARA, RARB, RARG, RCOR1, RELA, RET, S1PR1, S1PR3, S1PR4, S1PR5, SHBG, SHH, SLC18A2, SLC22A6, SLC6A2, SLC6A3, SLC6A4, SPHK2, SRD5A2, TAAR1, TACR2, THRB, TRPA1, TSPO, TTR, TYMS, TYR, UGT2B7, VDR

Column: 12672_2025_4143_MOESM10_ESM.xlsx-Supplementary_Table_4-Gene
Genes (1714): A2M, AADAC, ABCA12, ABCA3, ABCA6, ABCA8, ABCB1, ABCC3, ABCG1, ABCG2, ABHD6, ABI3BP, ABLIM1, ABLIM3, ACACB, ACADL, ACE, ACKR1, ACKR4, ACOXL, ACP5, ACSL1, ACSL4, ACSS3, ACTG2, ACTL6A, ACVRL1, ADA2, ADAM12, ADAM28, ADAMDEC1, ADAMTS1, ADAMTS8, ADAMTS9, ADAMTSL3, ADAMTSL4, ADARB1, ADGRE1, ADGRF5, ADGRG6, ADGRL3, ADGRL4, ADH1B, ADIRF, ADRB1, ADRB2, ADTRP, AGER, AGR2, AGT, AGTPBP1, AGTR1, AGTR2, AHCY, AHNAK, AHNAK2, AIM2, AIMP2, AK1, AKAP12, AKAP13, AKR1B10, ALDH18A1, ALDH1A1, ALDH2, ALDOA, ALDOC, ALG3, ALG8, ALOX15B, ALOX5, ALOX5AP, ALPL, AMOTL2, AMPD3, ANGPT1, ANK3, ANKRD1, ANKS1A, ANOS1, ANP32E, ANXA1, ANXA10, ANXA3, AOC1, AOC3, AOX1, AP1S1, APOBEC3B, APOBR, APOC1, APOL3, APOLD1, AQP1, AQP4, AQP9, ARAP3, ARGLU1, ARHGAP24, ARHGAP29, ARHGAP44, ARHGAP6, ARHGEF10, ARHGEF15, ARHGEF26, ARHGEF3, ARHGEF6, ARMCX1, ARRB1, ARRB2, ARSL, ART4, ASCL1, ASF1B, ASNS, ASPA, ASPM, ATAD2, ATF3, ATIC, ATP10B, ATP1A2, AUNIP, AURKA, AURKB, B3GALNT1, B3GNT3, B4GALT4, BCHE, BCL11A, BCL2A1, BDH1, BDH2, BDNF, BEAN1, BET1, BEX4, BIK, BIN2, BIRC5, BLM, BLNK, BMAL2, BMP2, BMP5, BMPR2, BMX, BNIP2, BNIP3, BORA, BPHL, BPIFA1, BRCA1, BRIP1, BRIX1, BTK, BTN3A3, BUB1, BUB1B, BYSL, BZW2, C14orf132, C1QA, C1QB, C1orf115, C1orf116, C1orf21, C2, C3, C4BPA, C5, C5AR1, C6, C7, C8B, CA12, CA2, CA3, CA4, CA9, CAB39L, CABYR, CACNA1D, CACNA2D2, CADM1, CALCOCO1, CALCRL, CALHM2, CALU, CAMK2N1, CAPN3, CASKIN2, CASP1, CASQ2, CAT, CAV1, CAV2, CAVIN1, CAVIN2, CBFA2T3, CBLC, CBX1, CBX3, CBX7, CCDC102B, CCDC68, CCDC69, CCDC86, CCDC92, CCL18, CCL19, CCL2, CCL23, CCL4, CCN1, CCN2, CCN4, CCN5, CCNA2, CCNB1, CCNB2, CCND3, CCNE1, CCNE2, CCR1, CCRL2, CCT2, CCT5, CCT6A, CD101, CD163, CD19, CD1C, CD24, CD33, CD34, CD36, CD52, CD55, CD59, CD69, CD79A, CD83, CD93, CDC20, CDC45, CDC6, CDC7, CDCA3, CDCA4, CDCA8, CDH1, CDH13, CDH19, CDH3, CDH5, CDK1, CDK4, CDKN1C, CDKN2A, CDKN3, CDO1, CDT1, CEACAM1, CEACAM5, CEBPD, CELF2, CELSR3, CEMIP, CEMIP2, CENPA, CENPE, CENPF, CENPM, CENPU, CEP15, CEP55, CEP72, CERS6, CFB, CFD, CFH, CFLAR, CFP, CFTR, CHAF1B, CHEK1, CHEK2, CHGB, CHI3L1, CHI3L2, CHIA, CHN1, CHPF, CHPT1, CHRDL1, CHRNA5, CILP, CITED2, CKAP2, CKAP4, CKAP5, CKS1B, CKS2, CLDN1, CLDN10, CLDN18, CLDN3, CLDN5, CLEC10A, CLEC1A, CLEC2B, CLGN, CLIC2, CLIC3, CLIC5, CLU, CNN1, CNTN6, COBL, COCH, COL10A1, COL11A1, COL13A1, COL17A1, COL1A1, COL1A2, COL21A1, COL3A1, COL4A3, COL4A4, COL5A1, COL5A2, COL6A3, COL7A1, COLEC12, COMP, CORO2B, COX7A1, CP, CPA3, CPB2, CPD, CPED1, CPM, CPQ, CPVL, CRABP2, CRBN, CRIP1, CRIP2, CRISPLD2, CRLF1, CRTAC1, CRTAM, CRY1, CRY2, CRYAB, CSF2RB, CSF3, CSF3R, CSGALNACT1, CSRP1, CST1, CST2, CST6, CTNNAL1, CTSH, CTSO, CTSS, CTSV, CTSW, CX3CL1, CX3CR1, CXCL10, CXCL12, CXCL13, CXCL14, CXCL2, CXCL3, CXCL9, CXCR2, CYB5A, CYBRD1, CYC1, CYP24A1, CYP27A1, CYP27B1, CYP2B6, CYP3A5, CYP4B1, CYP4F11, CYRIA, DAAM2, DACH1, DAPK1, DAPK2, DBF4, DCHS1, DCN, DCSTAMP, DDIT4, DDR2, DDX11, DDX39A, DDX3Y, DENND2A, DENND3, DENND5A, DENR, DEPDC1, DEPP1, DES, DHCR24, DHFR, DIAPH2, DIO2, DKK1, DKK2, DKK3, DLC1, DLGAP5, DMBT1, DNA2, DNAJB4, DNAJC12, DNASE1L3, DNASE2B, DNMT3B, DOCK4, DOK2, DONSON, DPEP2, DPP3, DPT, DPYSL2, DRAM1, DROSHA, DSC2, DSG2, DSG3, DSP, DTL, DUOX1, DUSP1, DUSP4, DUSP6, E2F3, E2F8, ECHDC3, ECM2, ECT2, EDN1, EDNRA, EDNRB, EEF1A2, EFCC1, EFEMP1, EFEMP2, EFNA3, EFNA4, EFNB2, EGFL6, EGFL7, EGLN3, EGR1, EGR2, EGR3, EHD1, EHD2, EHF, EIF4EBP1, EIF6, ELMO1, EMCN, EML1, EMP1, EMP2, EMP3, ENC1, ENG, ENO1, ENO2, ENPP2, ENPP4, ENTREP1, EOGT, EPAS1, EPB41L2, EPB41L3, EPB41L5, EPCAM, EPHB2, EPHB3, EPHX3, EPN3, EPRS1, ERBB4, ERCC6L, ERG, ERO1A, ESPL1, ESRP1, ETS2, ETV1, ETV4, EVI2B, EXO1, EXOSC4, EXOSC5, EYA2, EZH2, F10, F13A1, F2RL1, F5, F8, FA2H, FABP4, FABP5, FADS3, FAM107A, FAM13B, FAM13C, FAM169A, FAM184A, FANCG, FANCI, FANCL, FAP, FAR2, FAS, FAT1, FAT2, FAT4, FAXDC2, FBLN1, FBLN5, FBP1, FBXL5, FBXL7, FBXO5, FCER1A, FCER1G, FCGRT, FCN1, FCN3, FEN1, FERMT1, FERMT2, FEZ1, FGB, FGF2, FGFR4, FGG, FGL1, FGL2, FGR, FHL1, FHL2, FHL5, FHOD3, FIG4, FILIP1L, FIRRM, FKBP10, FKBP11, FKBP1B, FLAD1, FLI1, FLRT3, FLVCR2, FMO2, FMO3, FOLR1, FOS, FOSB, FOXA1, FOXA2, FOXD1, FOXF1, FOXF2, FOXM1, FPR1, FPR2, FRY, FSCN1, FSTL3, FUT2, FUT3, FUT8, FXYD1, FXYD6, FYN, FZD4, G0S2, G6PD, GAB2, GABARAPL1, GABRP, GADD45B, GALNT14, GALNT6, GALNT7, GAPDH, GARRE1, GAS6, GATA2, GATA6, GCLC, GCLM, GCNT3, GDF10, GFOD1, GFPT1, GFUS, GGCT, GGH, GGTLC1, GHR, GIMAP4, GIMAP6, GINS1, GINS2, GIPC2, GJA1, GJA4, GJA5, GLB1L2, GLRX, GMDS, GMFG, GMNN, GNA14, GNAQ, GNG11, GNLY, GOLM1, GPA33, GPC3, GPD1, GPD1L, GPI, GPM6A, GPM6B, GPR65, GPR87, GPRASP1, GPRC5A, GPRIN2, GPX2, GPX3, GREM1, GRHL2, GRIA1, GRK5, GSAP, GSTM5, GTF2IRD1, GTSE1, GUCY1A1, GUCY1A2, GYPC, GZMH, H1-0, H1-2, H2AC14, H2AC25, H2AC6, H2AC8, H2BC12, H2BC21, H2BC5, H2BC9, H4C8, HACD1, HAS2, HBB, HBD, HBEGF, HCAR3, HCK, HDC, HDGF, HEBP1, HEG1, HELLS, HEY1, HGD, HHEX, HIGD1B, HILPDA, HJURP, HK3, HLA-DMA, HLA-DPA1, HLA-DPB1, HLA-DQA1, HLA-DRA, HLA-E, HLF, HLTF, HLX, HMGA1, HMGA2, HMGB3, HMMR, HMOX1, HOOK1, HOPX, HOXA1, HOXA10, HOXA5, HOXB7, HOXC10, HOXC6, HP, HPCAL1, HPGD, HPGDS, HPRT1, HPS5, HSD11B1, HSD17B11, HSD17B6, HSDL2, HSPA4L, HSPB2, HSPB6, HSPB8, HSPD1, HSPE1, HYAL1, HYAL2, HYOU1, IARS1, ICAM1, ICAM2, ICAM4, ID1, ID2, ID3, ID4, IDH2, IFIT3, IFNGR1, IFT57, IGF2BP3, IGFBP2, IGFBP3, IGFBP6, IL10RA, IL18R1, IL18RAP, IL1B, IL20RA, IL33, IL33R, IL3RA, IL6, IL7R, ILF2, INA, INAVA, INPP1, INPP5A, INTS13, INTS8, IPO4, IQSEC1, IRAK1, IRAK3, IRF1, IRF6, IRF8, ISG15, ITGA2, ITGA5, ITGA8, ITGAL, ITGAM, ITGB4, ITIH3, ITIH5, ITK, ITM2A, ITM2C, ITPKA, ITPR1, JAM2, JAM3, JCAD, JPT1, JUN, JUNB, JUND, JUP, KANK2, KANK3, KANSL1L, KAT2B, KAZN, KCNA5, KCNJ15, KCNJ8, KCNK1, KCNK3, KCNN4, KCTD12, KDELR2, KDELR3, KDR, KHDC4, KIAA0040, KIAA0408, KIF11, KIF14, KIF15, KIF18A, KIF18B, KIF1C, KIF20A, KIF23, KIF26B, KIF2A, KIF2C, KIF4A, KIFC1, KIT, KL, KLF10, KLF2, KLF4, KLF6, KLF9, KLK11, KLK6, KLRB1, KLRF1, KMO, KNOP1, KNTC1, KPNA2, KRT14, KRT15, KRT16, KRT19, KRT23, KRT4, KRT5, KRT6A, KRT6B, KRT8, LAD1, LAGE3, LAMA2, LAMB2, LAMB3, LAMC3, LAMP3, LAMP5, LAPTM4B, LBH, LCN2, LCP1, LDB2, LDHA, LDLR, LGALSL, LGR4, LGSN, LHFPL6, LIFR, LILRB2, LIMCH1, LIMS2, LIN7A, LMCD1, LMNB1, LMNB2, LMO2, LMO3, LMO7, LMOD1, LONRF1, LOXL1, LPCAT1, LPGAT1, LPL, LRIF1, LRP2, LRP8, LRRC15, LRRC32, LRRC36, LRRC49, LRRFIP1, LRRN3, LSAMP, LSM12, LSM2, LSR, LST1, LTBP2, LTBP4, LTF, LY6D, LY86, LYPD1, LYPD3, LYPLA1, LYVE1, LYZ, MACF1, MAD2L1, MAFF, MAGEA12, MAGED1, MAL, MANF, MAOA, MAOB, MAP3K8, MARCKSL1, MARCO, MB, MCAM, MCM10, MCM2, MCM3, MCM4, MCM5, MCM6, MCM7, MDK, MEIS1, MEIS2, MELK, MEOX2, MEST, METTL1, MFAP2, MFAP4, MGAM, MGLL, MGP, MID1IP1, MIF, MIS18A, MITF, MKI67, MLLT11, MLPH, MME, MMP1, MMP10, MMP11, MMP12, MMP13, MMP14, MMP19, MMP28, MMP3, MMP7, MMP9, MMRN1, MMRN2, MNDA, MPDZ, MPP1, MRC1, MRGBP, MRPL12, MRPL13, MRPL15, MRPL17, MRPL24, MRPL3, MRPS17, MRPS33, MRTO4, MS4A1, MS4A2, MS4A4A, MSH2, MSLN, MSMO1, MSR1, MT1E, MT1M, MT2A, MTARC2, MTCL1, MTFR1, MTHFD2, MTIF2, MTX2, MUC13, MUC16, MUC4, MUC5B, MXRA5, MYBL2, MYCT1, MYH10, MYH11, MYL6B, MYL9, MYLK, MYO1B, MYO1F, MYO5C, MYOC, MZB1, NABP2, NACC2, NARF, NCALD, NCAPD2, NCAPD3, NCAPG, NCAPG2, NCAPH, NCF2, NCKAP1L, NDC1, NDC80, NDN, NDNF, NDRG2, NDRG4, NDUFS6, NEBL, NECTIN3, NEDD4L, NEDD9, NEIL3, NEK2, NEK7, NES, NET1, NETO2, NFE2L3, NFIL3, NFKBIA, NHERF1, NINJ2, NIPSNAP1, NKG7, NME1, NME4, NME5, NMU, NONO, NOTCH4, NOX4, NPM3, NPR1, NPR3, NPTX2, NPY1R, NQO1, NR2F1, NR3C1, NR3C2, NR4A1, NR4A2, NR4A3, NRGN, NRIP3, NRN1, NTAQ1, NTS, NUDT1, NUP155, NUSAP1, NXF3, OASL, ODAM, OGN, OIP5, OLFM4, OLFML1, OLFML2A, OLFML3, OLR1, OMD, ORC1, ORC6, OSBPL11, OTULINL, P2RY13, P2RY14, P3H2, P3H4, P4HB, PAEP, PAFAH1B3, PAICS, PAIP1, PAK6, PALMD, PAPSS2, PAQR5, PARP1, PARVA, PAX9, PBK, PBX1, PC, PCDH12, PCDH17, PCDH9, PCLAF, PCNA, PCOLCE2, PCP4, PCSK1, PCSK1N, PCSK5, PCYOX1, PDE2A, PDE3B, PDE8B, PDGFRL, PDIA4, PDIA6, PDK1, PDK4, PDLIM1, PDLIM2, PDLIM3, PDZD2, PDZRN3, PEAK1, PECAM1, PEG3, PERP, PF4, PFKP, PFN2, PGC, PGK1, PGM5, PHACTR1, PHACTR2, PHKA1, PHLDA2, PI3, PIAS1, PIAS3, PID1, PIGA, PIK3C2B, PIK3R1, PILRA, PIMREG, PIP5K1B, PITX1, PITX2, PKIA, PKIG, PKM, PKNOX2, PKP1, PKP2, PKP3, PLA1A, PLA2G1B, PLA2G4A, PLA2G4C, PLAAT1, PLAC8, PLAGL1, PLAU, PLBD1, PLCB4, PLCE1, PLCL1, PLEK2, PLEKHO2, PLK1, PLK4, PLLP, PLN, PLOD2, PLPP2, PLPP3, PLPPR4, PLSCR4, PLXDC2, PLXNA2, PMAIP1, PMM1, PMP22, PNPLA6, PODXL, PODXL2, POF1B, POLD2, POLE2, POLQ, POLR2H, POP7, POSTN, PPARG, PPARGC1A, PPAT, PPBP, PPIF, PPP1R14B, PPP1R14D, PPP1R15A, PPP1R3C, PRAME, PRC1, PRDX4, PRELP, PRF1, PRG4, PRIM1, PRKAR2B, PRKCH, PRKCQ, PRKCZ, PRKDC, PRKG1, PRMT3, PROM1, PROS1, PRPS2, PRRG1, PRSS2, PSAT1, PSENEN, PSMB3, PSMD14, PSPH, PTGDS, PTGER2, PTGER4, PTGES, PTGS2, PTHLH, PTN, PTPN13, PTPN21, PTPRB, PTPRC, PTPRD, PTPRF, PTPRH, PTPRM, PTPRZ1, PTRH2, PTS, PTTG1, PTX3, PUS7, PXDC1, PYCR1, PZP, QKI, QPCT, RAB11FIP1, RAB11FIP2, RAB25, RACGAP1, RAD51, RAD51AP1, RAD54B, RAD54L, RAI2, RALGPS2, RAMP1, RAMP2, RAMP3, RAPGEF4, RARRES2, RASIP1, RASL12, RASSF2, RBMS3, RBP4, RCAN1, RCAN2, RCC1, RCN3, RECK, RECQL4, REEP1, RETN, RETREG1, REV3L, RFC4, RFC5, RFTN1, RGCC, RGL1, RGN, RGS13, RGS17, RGS2, RGS5, RGS9, RHOBTB1, RHOBTB2, RIN2, RIPOR1, RIPOR2, RMDN3, RMI1, RNASE1, RNASEH2A, RND1, RNF125, RNF128, RNF43, ROBO4, ROR1, ROS1, RPA3, RPGR, RPL39L, RPP40, RPS4Y1, RPS6KA2, RRAD, RRAS, RRM1, RRM2, RTN1, RUNX1T1, RUVBL1, RYR2, S100A10, S100A12, S100A2, S100A3, S100A4, S100A7, S100A8, S100P, S1PR1, SAC3D1, SACM1L, SAMHD1, SASH1, SATB1, SBSPON, SCAI, SCEL, SCG2, SCG5, SCGB1A1, SCN1A, SCN7A, SCNN1B, SCRN1, SDC1, SDC2, SDF2L1, SEC61A1, SEC61G, SECISBP2L, SELE, SELENBP1, SELENOP, SELP, SELPLG, SEMA3E, SEMA3G, SEMA5A, SEMA6A, SEMA6D, SEPTIN10, SERINC1, SERPINA1, SERPINB3, SERPINB4, SERPINB5, SERPINE2, SERPING1, SERPINH1, SESN1, SETBP1, SEZ6L2, SFN, SFRP4, SFTPB, SFTPC, SFTPD, SFXN1, SGCE, SGCG, SGK1, SGMS1, SGPL1, SH2B3, SH3BGRL, SH3BP5, SHC3, SHCBP1, SHMT2, SIDT2, SIGLEC1, SINHCAF, SIX1, SKA1, SLA, SLAMF7, SLC11A1, SLC12A8, SLC14A1, SLC15A2, SLC15A3, SLC16A5, SLC18A2, SLC19A2, SLC19A3, SLC1A1, SLC1A4, SLC22A4, SLC24A3, SLC25A10, SLC26A2, SLC27A2, SLC27A3, SLC2A1, SLC2A3, SLC31A2, SLC34A2, SLC35A1, SLC35F2, SLC39A4, SLC39A6, SLC39A7, SLC39A8, SLC47A1, SLC50A1, SLC52A2, SLC5A3, SLC5A6, SLC6A14, SLC6A4, SLC6A8, SLC7A11, SLC7A5, SLC7A7, SLCO1B3, SLCO2A1, SLCO4C1, SLIT2, SLIT3, SLK, SLPI, SMAD6, SMAD7, SMC2, SMPDL3B, SMS, SMYD3, SNCA, SNRK, SNRNP25, SNRPD2, SNRPE, SNRPG, SOCS2, SOD3, SORBS1, SORD, SOSTDC1, SOX17, SOX18, SOX2, SOX4, SOX9, SPAG4, SPAG5, SPAG6, SPARCL1, SPATS2, SPC25, SPDL1, SPI1, SPINK1, SPINT2, SPOCK1, SPOCK2, SPON1, SPP1, SPRR1A, SPRR1B, SPRR3, SPRY2, SPRY4, SPTBN1, SPTBN2, SRD5A1, SRD5A3, SRGN, SRM, SRPK1, SRPRB, SRPX, SRPX2, SSR4, ST14, ST6GALNAC2, ST6GALNAC5, STAC, STAP2, STARD13, STARD8, STEAP1, STEAP4, STIL, STIP1, STK10, STK26, STK39, STOM, STT3A, STX11, STX12, STX1A, STXBP1, STXBP6, STYK1, SUGCT, SULF1, SULT1A1, SULT1A2, SUSD4, SVEP1, SYBU, SYNC, SYNE1, SYNGR3, SYNM, SYNPO, SYT1, TACC1, TACC3, TAF1A, TAGLN, TAL1, TARS1, TBC1D2, TBX2, TBX3, TBX4, TBX5, TCEAL2, TCF21, TCF4, TCIM, TCN1, TDO2, TEK, TENM4, TEX14, TFAP2A, TFF1, TFPI, TGFB1I1, TGFBR2, TGFBR3, THBD, THBS2, THEMIS2, THY1, TIE1, TIMELESS, TIMM8B, TIMP1, TIMP3, TIPARP, TIPIN, TJP1, TJP2, TK1, TLR3, TLR4, TLR8, TM4SF4, TM6SF1, TMEM100, TMEM106B, TMEM140, TMEM14A, TMEM158, TMEM177, TMEM204, TMEM243, TMEM255A, TMEM45A, TMEM47, TMEM74B, TMOD1, TMPRSS11E, TMPRSS2, TMPRSS4, TMT1A, TNFAIP3, TNFRSF17, TNFRSF1B, TNFRSF21, TNFSF10, TNFSF13, TNFSF4, TNNC1, TNNT1, TNS1, TNS2, TNS4, TOM1L1, TOP2A, TOP6BL, TOX3, TPBG, TPD52, TPI1, TPK1, TPPP, TPPP3, TPSAB1, TPX2, TRAK2, TREM1, TRHDE, TRIM2, TRIM22, TRIP13, TROAP, TRPC6, TRPV2, TSKU, TSPAN12, TSPAN4, TSPAN5, TSPAN6, TSPAN7, TTC28, TTK, TTLL12, TTLL7, TTN, TUBA1A, TUBB2B, TUBB6, TUBG1, TUFT1, TWIST1, TYMS, TYROBP, TYRP1, UBE2C, UBE2S, UBFD1, UBL3, UCHL1, UGT8, UNC13B, UNG, UPK3B, USP9Y, UTP25, UTRN, VCAN, VEGFC, VGLL3, VIM, VIPR1, VNN2, VPS72, VSIG4, VTCN1, VWF, WARS1, WASF1, WASF3, WDHD1, WDR12, WFDC1, WFDC2, WFS1, WIF1, WNT2, WWC3, XDH, XPO1, XPOT, YKT6, ZBBX, ZBED2, ZBTB16, ZBTB20, ZCCHC24, ZDHHC13, ZEB2, ZFP36, ZFPM2, ZNF106, ZNF146, ZNF217, ZNF331, ZNF423, ZNF750, ZSCAN18, ZWILCH, ZWINT, ZYX

Column: 12672_2025_4143_MOESM10_ESM.xlsx-Supplementary_Table_6-Gene
Genes (30): APOBEC3B, AURKA, AURKB, BLM, CCNA2, CCNB1, CCNB2, CCNE1, CCNE2, CDK1, CHEK1, CKS1B, DBF4, DNMT3B, DUSP6, FOXM1, GAPDH, KIF11, KIF4A, MEST, MGLL, NEK2, NUDT1, PARP1, PBK, SERPINA1, TACC3, TAF1A, TNFSF13, TYMS

Column: 12672_2025_4143_MOESM10_ESM.xlsx-Supplementary_Table_7-features
Genes (29): APOBEC3B, AURKA, AURKB, BLM, CCNA2, CCNB1, CCNB2, CCNE1, CCNE2, CDK1, CHEK1, CKS1B, DBF4, DNMT3B, DUSP6, FOXM1, GAPDH, KIF11, KIF4A, MEST, MGLL, NEK2, NUDT1, PARP1, PBK, SERPINA1, TACC3, TAF1A, TYMS
